Paper: PMC10806268 (part 8 of 167)
Source: Rummagene, which extracts columns of genes from supplementary tables. Genes are given as human symbols even where the study used another organism, and not in the table's order.

Column: mmc5.xlsx-h_all_v2022_1_Hs_symbols-Unnamed_70
Genes (2328): A1CF, AACS, ABCA12, ABCB11, ABCC1, ABCC2, ABCC8, ABCD1, ABHD17B, ABHD2, ABL1, ABL2, ABR, ACAA2, ACADL, ACAT1, ACE, ACE2, ACER2, ACKR2, ACOT4, ACOX3, ACSBG1, ACSL4, ACSM3, ACTB, ACTL6A, ACTN1, ACTN2, ACTN4, ACTR1A, ACTRT1, ACVR1, ACVR1B, ADAM15, ADAM2, ADAMTS16, ADAMTS18, ADAMTS5, ADAMTS7, ADCY1, ADCY2, ADD2, ADGRE2, ADGRF5, ADGRG1, ADGRL3, ADIPOQ, ADORA1, ADORA2B, ADPRM, ADPRS, ADRA1A, ADRA1D, ADRA2A, ADRA2C, ADRB2, AFAP1L2, AFDN, AGAP3, AGER, AGFG1, AGK, AGO2, AGT, AGXT, AHR, AKAP13, AKAP6, AKT1, AKT2, ALAD, ALDH3B1, ALDH6A1, ALK, ALKAL1, ALKAL2, ALKBH7, ALOX12B, ALOXE3, ALPL, ALX4, AMH, AMHR2, AMOT, ANAPC16, ANAPC4, ANK1, ANK2, ANK3, ANKRD31, ANKRD36C, ANKS1A, ANKS3, ANO2, ANO5, ANXA8L1, AOX1, AP1B1, AP1G1, AP1G2, AP1M1, AP2A1, AP3M2, AP3S1, APBB1IP, APOA4, APOBEC1, APOBEC3A, APOBEC3H, APOC1, APOC2, APOD, APOE, APOF, APOH, APP, AQP1, AQP6, AR, ARC, ARF4, ARFGEF2, ARG1, ARHGAP1, ARHGAP17, ARHGAP31, ARHGAP4, ARHGAP44, ARHGEF15, ARHGEF19, ARHGEF25, ARHGEF28, ARHGEF6, ARHGEF7, ARID2, ARIH1, ARK2C, ARL2, ARL3, ARL5B, ARL8A, ARL8B, ARNT, ARPC2, ARPIN, ARR3, ARRB1, ARSB, ARSL, ARV1, ASB2, ASB9, ASCC3, ASCL1, ASH2L, ASIC3, ASPM, ASPSCR1, ASRGL1, ASZ1, ATAD5, ATAT1, ATF2, ATF3, ATF4, ATF7IP, ATG14, ATG5, ATOH7, ATP13A2, ATP1A1, ATP1A4, ATP1B3, ATP2A2, ATP2B4, ATP2C2, ATP5F1A, ATP5F1C, ATP5MC2, ATP5MG, ATP5PD, ATP6AP1, ATP6V0A4, ATP6V0C, ATP6V1G2, ATXN1, ATXN2, AUP1, AUTS2, AWAT2, AXL, AZIN1, B2M, B3GAT3, B3GNT7, B3GNT8, B4GALNT2, B4GAT1, BABAM2, BACE1, BACH1, BAD, BAG5, BAK1, BARD1, BARHL2, BATF, BAX, BBC3, BBS4, BCAS3, BCDIN3D, BCL2, BCL2L1, BCL2L11, BCL3, BCL9, BCR, BDKRB2, BECN1, BFAR, BIN1, BIRC3, BLMH, BLOC1S1, BMAL1, BMP10, BMP2, BMP4, BMP7, BMPR1A, BNIP1, BOLA2B, BORCS8, BPGM, BPIFB4, BPNT2, BRCC3, BRD7, BRMS1L, BTBD1, BTG2, C1QA, C1QL1, C1QTNF1, C1QTNF12, C3AR1, C4BPA, C6orf120, C9orf72, CA5B, CA8, CABCOCO1, CABP7, CABYR, CACNA1H, CACNB2, CACNB4, CACNG8, CADM2, CALCA, CALD1, CALM1, CALM2, CALM3, CALR, CAMK1D, CAMK2A, CAMP, CAMSAP1, CAP1, CAP2, CAPG, CAPN12, CAPN2, CAPN6, CAPNS1, CAPZA1, CARMIL2, CASK, CASP4, CASP8, CASQ2, CATSPER3, CATSPER4, CAV3, CAVIN3, CBL, CBLB, CBLC, CBLIF, CBX6, CCAR2, CCDC80, CCL1, CCL13, CCL15, CCL20, CCL21, CCL27, CCL3, CCL8, CCN1, CCN2, CCN4, CCN6, CCNA1, CCNB1, CCND3, CCNE1, CCNI, CCNJ, CCNY, CCR5, CCR7, CCRL2, CCSAP, CCT3, CCT4, CCT7, CD160, CD177, CD1C, CD226, CD244, CD28, CD300LF, CD33, CD37, CD40LG, CD55, CD6, CD74, CD80, CD84, CDC26, CDC42, CDC42EP1, CDC42EP3, CDCA8, CDK1, CDK2, CDK4, CDK5RAP2, CDKN1A, CDKN2C, CDKN3, CDON, CDX2, CEACAM1, CELF1, CELSR1, CEND1, CENPA, CENPE, CENPF, CENPU, CENPV, CENPX, CEP85L, CERS6, CETN1, CETN2, CFAP58, CFAP95, CFDP1, CFHR1, CFLAR, CFTR, CGA, CGAS, CGB1, CGB3, CHAD, CHADL, CHAF1A, CHCHD2, CHCHD4, CHD1, CHD3, CHD7, CHD9, CHEK2, CHERP, CHFR, CHI3L1, CHIT1, CHMP1B, CHMP2A, CHMP4C, CHMP7, CHP1, CHPT1, CHRM1, CHRM5, CHRNA1, CHRNA10, CHRNA3, CHRNA5, CHRNA7, CHRNE, CIB1, CIBAR2, CIDEA, CIITA, CITED2, CKS1B, CLASP1, CLASP2, CLCN2, CLCN3, CLCN5, CLDN11, CLDN16, CLDN17, CLDN18, CLDN6, CLEC10A, CLEC5A, CLIC1, CLIC4, CLPX, CLSPN, CLTB, CLU, CMKLR1, CNEP1R1, CNGA3, CNIH2, CNKSR3, CNMD, CNNM4, CNOT4, CNOT6L, CNP, CNR1, CNRIP1, CNST, CNTN2, CNTNAP2, CNTRL, COA1, COBL, COG6, COL11A1, COL15A1, COL17A1, COL1A1, COL1A2, COL4A1, COPS3, COPS8, CORO1B, CORO1C, CORO2B, COX4I2, COX5B, COX6B2, COX6C, CPEB1, CPEB2, CPEB3, CPHXL, CPNE7, CPPED1, CPS1, CPXM1, CRBN, CRCP, CREB1, CREB3, CRH, CRIP2, CRISP1, CRK, CRKL, CRLF3, CRNN, CROT, CRP, CRTAP, CRY1, CRY2, CRYAB, CSF2, CSF2RA, CSF2RB, CSH1, CSH2, CSK, CSNK1D, CSNK1E, CSNK2A1, CSNK2A2, CSNK2B, CST3, CST4, CST8, CSTB, CTDNEP1, CTLA4, CTNNB1, CTNNBIP1, CTNND2, CTSB, CTSL, CTSS, CTTN, CUL3, CUL4B, CWC22, CX3CR1, CXCL10, CXCL12, CXCL13, CXCL16, CXCL17, CXCL2, CXCL3, CXCR3, CXCR4, CXXC4, CYB5D2, CYBB, CYFIP1, CYP11A1, CYP11B2, CYP1A1, CYP27A1, CYP27B1, CYP27C1, CYP2C19, CYP2D7, CYP2E1, CYP2S1, CYP3A5, CYP4F11, CYP4F3, DAB2, DACT1, DAGLB, DAPK3, DAZL, DCANP1, DCC, DCDC1, DCST1, DCSTAMP, DCTN5, DCUN1D2, DCX, DDB1, DDIT3, DDIT4, DDX1, DDX18, DDX20, DDX3X, DEFA1B, DEFB118, DENND1B, DENND6A, DERL2, DGAT2, DGKA, DGKQ, DHCR24, DHFR, DHPS, DHRS3, DHX15, DHX38, DHX8, DIO3, DIP2B, DIRAS1, DISC1, DLD, DLG1, DLG2, DLL1, DLX5, DMD, DNA2, DNAAF1, DNAAF11, DNAH9, DNAJC15, DNAJC4, DOC2B, DOCK11, DOCK2, DOK1, DOK2, DPEP1, DPM1, DPM3, DRAP1, DRC4, DRD2, DRD4, DRGX, DSCAM, DSEL, DTL, DUOX1, DUOX2, DUSP10, DUSP16, DUSP3, DVL1, DVL2, DYNLT2B, E2F1, E2F7, EAF1, ECHS1, ECM1, ECM2, ECPAS, EDA, EDN3, EDNRA, EDNRB, EEF1A1, EEF1AKMT3, EFCAB9, EFEMP2, EFNA3, EFNB2, EFR3A, EGFR, EGR2, EGR3, EHD1, EHD2, EHHADH, EID3, EIF2AK1, EIF2AK2, EIF2AK4, EIF2S1, EIF3E, EIF3F, EIF3M, EIF4A1, EIF4E, EIF4G1, ELAVL1, ELK1, ELK3, ELL, ELOC, ELOVL1, ELOVL3, EMC3, EMILIN1, EMILIN2, EMP2, ENAH, ENO4, ENPEP, ENPP1, ENTPD4, ENTPD5, EP300, EPB41, EPB41L2, EPHA2, EPHA7, EPHA8, EPHB2, EPHB3, EPHB4, ERBB2, ERBB4, ERC2, ERCC2, ERCC5, ERCC6, ERLIN2, ERRFI1, ESCO2, ESPL1, ETS1, ETS2, EVI5L, EXO1, EXOC6, EXOC8, EXOSC10, EXOSC3, EXOSC4, EXOSC7, EXT1, EYA1, EZH2, F2, F2RL1, F3, F7, FABP1, FAF1, FAH, FAM174B, FAM50B, FAM89B, FANCD2, FANCM, FAXDC2, FBN3, FBP2, FBXL3, FBXO2, FBXO4, FBXO5, FBXO9, FBXW11, FBXW7, FCGR1A, FCGR2B, FCN1, FCRL3, FDPS, FGA, FGB, FGD4, FGF1, FGF10, FGF13, FGF16, FGF2, FGF8, FGF9, FGFR1, FGFR2, FGG, FGL1, FH, FIG4, FKBP10, FKBP1A, FLCN, FLNA, FLNB, FLRT1, FMR1, FNBP1L, FOLH1, FOLR1, FOLR2, FOS, FOXC1, FOXC2, FOXF1, FOXG1, FOXH1, FOXK2, FOXN4, FOXO3, FOXP1, FOXP3, FRS2, FRZB, FSCN1, FSHR, FSTL1, FSTL3, FTCD, FTL, FUCA1, FUNDC2, FUS, FUT3, FUT9, FXN, FXYD1, FXYD3, FXYD4, FYN, FZD10, FZD7, FZD8, FZR1, G6PC1, GABRR3, GAD1, GAD2, GADD45A, GADD45B, GAL3ST4, GALNT6, GAPDH, GAS2L1, GAS2L3, GATA1, GATA2, GATA3, GATAD2B, GATB, GBA1, GBF1, GCK, GCKR, GCNT1, GDI1, GDNF, GFER, GFI1, GGCX, GGT1, GHITM, GHR, GHRH, GHRHR, GHRL, GHSR, GIMAP1, GIP, GJA1, GK, GLB1, GLG1, GLI3, GLO1, GLRB, GLS2, GLUD1, GMNN, GNAI1, GNAI2, GNAT2, GNAZ, GNB2, GNB5, GNG14, GNG2, GNG8, GNMT, GOLGA2, GOLGA8J, GOLPH3, GOT1, GPER1, GPI, GPM6B, GPR108, GPR132, GPR17, GPR18, GPR27, GPR37, GPR45, GPS1, GPS2, GPX1, GRAMD1A, GRAMD1B, GRB7, GREM1, GRHL2, GRIA1, GRIA3, GRID2, GRIK1, GRIK5, GRIN1, GRIN2A, GRIN2C, GRIN3B, GRM6, GRN, GRPEL2, GRSF1, GSC, GSK3A, GSK3B, GSTA5, GSTK1, GSTO1, GTF2A2, GTF2F2, GTF2H2, GTF2H2C_2, GTF2H5, GTF3C5, GTPBP4, GUCA2A, GUCY2C, GXYLT2, GYG2, GZMH, H1-5, H1-6, H2AB1, H2AB2, H2AC14, H2AC19, H2AC6, H2AX, H2BC10, H2BC11, H2BC12L, H2BC17, H2BC26, H2BC3, H2BC5, H2BC9, H3-3A, H3-3B, H3C1, H3C10, H3C12, H3C14, H3C15, H3C4, H3C6, H4C12, H4C13, H4C14, H4C15, H4C2, H4C4, H4C6, H4C8, HAMP, HAND2, HAP1, HARS2, HAUS7, HAVCR2, HAX1, HBA2, HBEGF, HCFC1, HCK, HCN3, HDAC2, HDAC3, HEG1, HES1, HEXB, HGF, HGS, HIBCH, HIKESHI, HIP1R, HIPK1, HK1, HLA-DPB1, HLA-DQA2, HLA-DRA, HLA-DRB1, HLA-DRB3, HLA-E, HMBOX1, HMG20A, HMGB1, HMGCLL1, HMGCR, HNF1B, HNRNPH3, HNRNPM, HNRNPU, HOOK2, HOOK3, HOXA11, HOXA4, HOXA5, HOXB8, HOXD10, HP, HPGD, HPRT1, HPS4, HRAS, HS3ST1, HSD17B2, HSD17B4, HSD17B6, HSF1, HSP90AA1, HSP90AB1, HSP90B1, HSPA1A, HSPA1B, HSPA4, HSPA5, HSPA8, HSPB1, HSPD1, HTR2A, HTR7, HUS1B, HYDIN, ICOSLG, ID1, ID4, IDE, IDUA, IFI44L, IFI6, IFNA13, IFNA16, IFNA2, IFNA7, IFNA8, IFNAR1, IFNL1, IFT20, IFT54, IGF1, IGF1R, IGF2, IGF2BP2, IGF2BP3, IGFBP4, IGFBP5, IGL, IHH, IKZF3, IL10, IL10RA, IL10RB, IL12B, IL13RA2, IL15, IL17A, IL17RA, IL18, IL1A, IL1B, IL1R2, IL1RAP, IL1RAPL1, IL1RN, IL20RB, IL21R, IL23A, IL27, IL27RA, IL2RA, IL2RG, IL33, IL34, IL4, IL6, IL6R, IL6ST, ILF3, ILK, IMMP2L, IMPDH2, INCENP, INHBA, INMT, INO80, INO80E, INPP5D, INPP5F, INS, INSL3, INTS6, IPCEF1, IQGAP2, IQSEC1, IRAK1, IRAK2, IRAK3, IRF2BP1, IRF3, IRF7, IRS1, ITCH, ITGA2, ITGA4, ITGA6, ITGA8, ITGA9, ITGAM, ITGB1, ITGB1BP2, ITGB2, ITGB3, ITGB3BP, ITGB5, ITPKA, IZUMO2, JADE1, JAK1, JAK2, JAM3, JMJD6, JMY, JPH2, JUN, JUND, KANK4, KARS1, KAT2A, KAT2B, KAT5, KAT7, KCNA1, KCNA2, KCNA3, KCNB1, KCNC2, KCND1, KCND2, KCND3, KCNE1, KCNE4, KCNE5, KCNG4, KCNIP1, KCNJ13, KCNJ14, KCNJ3, KCNK3, KCNK4, KCNMB3, KCNN2, KCNN4, KCNQ1, KCNS1, KCTD13, KDM1A, KDM2B, KDM5A, KDM6A, KDM7A, KDR, KEL, KIAA0586, KIF14, KIF15, KIF2C, KIF3A, KIF3C, KIF7, KIFC1, KIT, KLF12, KLF4, KLK8, KLRB1, KMO, KPNA6, KPNA7, KPNB1, KRT17, KRT19, KRT20, KRT6A, KRT75, KRTAP19-2, KRTAP24-1, LACTB, LAMP1, LARP1, LARP4, LAYN, LBP, LCE3B, LCK, LDB3, LEP, LETMD1, LGR4, LHFPL5, LIF, LIFR, LIMA1, LIN7A, LIPE, LMNB1, LMO4, LOC102723407, LOXL3, LPIN1, LRFN4, LRG1, LRIG2, LRP4, LRP5, LRP8, LRPAP1, LRRC32, LRRC4, LRRC52, LRRK2, LRRTM2, LSM14A, LUC7L3, LY96, LYN, LYPD3, LZTFL1, M6PR, MACROH2A1, MAD2L2, MAEL, MAFG, MANF, MAP1A, MAP1B, MAP2K1, MAP2K2, MAP2K3, MAP2K4, MAP2K7, MAPK1, MAPK10, MAPK11, MAPK13, MAPK14, MAPK3, MAPK8, MAPKAPK2, MAPRE1, MAPRE3, MAPT, MARCHF3, MARCHF7, MAS1, MAX, MBL2, MBLAC1, MCEMP1, MCF2L, MCOLN1, MDFI, MDK, MDM2, MDN1, MED1, MED20, MED26, MED9, MEDAG, MEF2C, MEFV, MERTK, MESD, MET, METTL21C, METTL3, MFNG, MFSD2B, MGARP, MGLL, MIB1, MIB2, MICAL1, MICU1, MIF, MLH1, MLN, MLST8, MLYCD, MMAA, MMP21, MMP26, MMP8, MMP9, MMS22L, MMUT, MNS1, MPL, MPP4, MRC2, MRPL28, MRPL40, MRPL47, MRPL48, MRPL52, MRPS30, MRPS6, MSGN1, MSH6, MSTN, MT-CO2, MT-ND4, MT-ND5, MT1G, MT3, MTCH2, MTCL2, MTHFD1, MTM1, MTOR, MTSS1, MUC15, MUC20, MXD1, MYB, MYC, MYL3, MYLIP, MYLK, MYO1A, MYO1D, MYO5A, MYO5B, MYOCD, MYOZ1, MZB1, NAA25, NAAA, NABP2, NADK2, NAF1, NAGLU, NANOGP8, NAP1L1, NAPB, NBN, NCK1, NCK2, NCKAP1L, NCMAP, NCOA2, NCS1, NDEL1, NDUFA10, NDUFA5, NDUFB3, NDUFC1, NDUFS1, NDUFS3, NDUFS7, NDUFV1, NDUFV3, NEB, NECAB2, NEDD4, NEDD9, NEIL1, NEK11, NELFA, NET1, NF1, NFAM1, NFATC1, NFE2L2, NFKB1, NFKB2, NFYC, NGRN, NHEJ1, NHERF1, NIM1K, NIPBL, NKIRAS1, NKX2-2, NKX6-2, NLGN2, NLGN3, NLGN4Y, NLN, NLRC5, NLRX1, NMD3, NMUR2, NNAT, NOD2, NOG, NOL3, NOP10, NOP53, NOS1, NOTCH1, NOTCH2, NPM1, NPM2, NPPB, NPRL2, NPTN, NPY, NR1D1, NR2C1, NR5A1, NRG3, NRGN, NRP1, NSUN3, NT5E, NTMT1, NTN1, NTN5, NTS, NUBP1, NUDT12, NUDT19, NUDT5, NUFIP1, NUMA1, NUP160, NUP205, NUP35, NUP85, NUP98, NUPR1, NUSAP1, OCA2, OCIAD2, ODAD3, OMD, OOEP, OPN1MW2, OPN4, OPRK1, OPRL1, OPRM1, OR10A4, OR10A7, OR11H7, OR13C5, OR13F1, OR1L6, OR2B11, OR2B6, OR4L1, OR52I2, OR6B1, OR8K1, OR9A2, OSBPL1A, OSBPL2, OSBPL8, OXSR1, OXTR, P2RX1, P2RX4, P2RX7, P2RY10, P2RY12, P2RY6, PADI2, PAICS, PAK1, PAK3, PAM16, PAPOLA, PARD3, PARD3B, PARD6A, PARN, PARP1, PARP14, PARP16, PARP6, PASD1, PATL2, PAX6, PAXIP1, PBK, PBLD, PCDH17, PCGF2, PCID2, PCM1, PCNA, PCOLCE2, PCSK9, PCTP, PDC, PDCD10, PDCD5, PDE1A, PDE1C, PDE8B, PDGFA, PDGFB, PDGFRA, PDGFRB, PDIA3, PDLIM3, PDPK1, PDX1, PDXP, PDZD11, PEAK1, PEG10, PENK, PEX14, PEX7, PF4V1, PFKFB1, PFKFB2, PFKM, PFKP, PGF, PGLYRP2, PGP, PHACTR1, PHB1, PHB2, PHF10, PHF21A, PHLDA2, PHLDB1, PHOX2B, PI4KA, PIAS4, PIGC, PIGF, PIGG, PIGL, PIGS, PIK3AP1, PIK3C3, PIK3CB, PIK3CD, PIK3CG, PIK3R1, PIK3R5, PIKFYVE, PIM2, PIP4K2A, PIP4K2B, PISD, PIWIL1, PIWIL2, PKD1, PKHD1, PKN1, PKN2, PLA2G12A, PLA2G1B, PLA2G2A, PLA2G2D, PLA2G2F, PLA2G6, PLAAT3, PLAUR, PLCB1, PLCB3, PLCD3, PLCE1, PLCG1, PLCG2, PLD1, PLD2, PLD6, PLEC, PLEK, PLEKHA1, PLEKHH2, PLG, PLP1, PLSCR3, PLTP, PLVAP, PML, PNKP, PNPLA1, PNPLA7, POFUT2, POGZ, POLD1, POLG2, POLR2E, POLR2J3, POLR3B, POLR3C, POLR3D, POM121, POMC, PON1, PON2, POP1, POP5, POR, PORCN, POU3F3, POU4F3, PPARA, PPARD, PPARG, PPARGC1A, PPIA, PPIB, PPIH, PPP1CC, PPP1R10, PPP1R11, PPP1R13L, PPP1R1A, PPP2CA, PPP2R1A, PPP2R5E, PPP3CA, PPP3CB, PPP3CC, PPP6R3, PPT1, PRAF2, PRAP1, PRDM16, PRDX2, PRDX3, PRDX5, PRG2, PRKAA1, PRKAA2, PRKAB2, PRKACG, PRKAG2, PRKAR1A, PRKAR2A, PRKAR2B, PRKCB, PRKCD, PRKCG, PRKCI, PRKCQ, PRKD1, PRKD2, PRKG1, PRKRIP1, PRLH, PRLR, PRMT1, PROM1, PROM2, PRPF8, PRRC1, PSEN1, PSEN2, PSMA1, PSMA6, PSMB10, PSMB11, PSMB3, PSMB6, PSMB7, PSMB8, PSMC1, PSMC2, PSMC3, PSMC5, PSMD1, PSMD12, PSMD13, PSMD3, PSMD6, PSMD9, PSME1, PSME2, PSME3, PSMF1, PTCD3, PTEN, PTGDR, PTGES3, PTGS2, PTK2B, PTK6, PTK7, PTN, PTPN1, PTPN11, PTPN6, PTPRC, PTPRJ, PTPRO, PTPRS, PTPRT, PTRHD1, PURA, PVALEF, PYDC1, PYGL, PYM1, RAB11A, RAB11FIP3, RAB11FIP5, RAB13, RAB14, RAB26, RAB29, RAB3C, RAB5B, RAB7B, RAC1, RACGAP1, RAD51B, RADX, RAE1, RAF1, RAN, RANBP17, RANBP3, RANGRF, RARA, RASGEF1C, RASGRF2, RBM10, RBM38, RBP1, RBP4, RBSN, RBX1, RCC1, RCC2, RCN3, RCOR1, RCVRN, RDH10, RDH11, RDH12, RDH8, RDX, REL, RELA, RELN, REST, RET, RETN, RETREG2, RFC2, RFLNB, RGS14, RGS2, RGS4, RGS7BP, RGS9BP, RHOA, RHOB, RHOC, RIOK2, RIPK1, RMI2, RNASE2, RNASE8, RNF13, RNF14, RNF168, RNF215, RNF5, RNF8, ROCK1, ROCK2, RP1L1, RPA1, RPA2, RPE65, RPL10L, RPL13A, RPL21, RPL26, RPL27, RPL29, RPL39L, RPL8, RPL9, RPS13, RPS14, RPS20, RPS3, RPS4Y1, RPS5, RPS6, RPS6KA1, RPS6KB1, RPS7, RPTN, RPUSD1, RRP36, RS1, RSAD2, RSL24D1, RSPO2, RTEL1, RTN4RL2, RUFY3, RUVBL1, RUVBL2, RXFP2, RXRA, RYR2, S100A10, S100A9, S1PR2, SALL4, SAP30, SARS2, SBNO1, SCAMP1, SCARA3, SCARB1, SCART1, SCG2, SCN11A, SCN5A, SCNN1B, SCRIB, SCYGR2, SDC2, SDC4, SDCCAG8, SDHA, SDHAF3, SDHC, SDS, SEC16B, SEC23A, SEC61B, SEC61G, SECISBP2, SELENOS, SEMA3E, SEMA4B, SEMA4C, SEMA4D, SEMA7A, SEPTIN12, SERP1, SERPINA10, SERPINA12, SERPINB9, SERPIND1, SERPINE1, SERPINF1, SERPINF2, SERTAD3, SEZ6, SF3B1, SF3B3, SFN, SFTPA1, SFTPA2, SGF29, SGMS2, SGO1, SGPL1, SGTA, SH3BP2, SH3GL3, SH3KBP1, SH3RF1, SH3TC2, SHC1, SHC3, SHCBP1, SHH, SHISA9, SHLD1, SHMT2, SHOX2, SHPRH, SHROOM3, SIDT2, SIGIRR, SIRPA, SIRT1, SIRT2, SIRT4, SIRT5, SIRT6, SIX1, SIX4, SKP1, SLAIN2, SLC11A2, SLC13A2, SLC13A4, SLC16A11, SLC17A3, SLC17A6, SLC18A3, SLC1A6, SLC1A7, SLC22A11, SLC22A2, SLC22A4, SLC24A4, SLC25A10, SLC25A18, SLC25A29, SLC25A42, SLC25A6, SLC27A1, SLC27A5, SLC27A6, SLC28A3, SLC29A1, SLC2A6, SLC30A8, SLC34A2, SLC35A1, SLC35A4, SLC35C1, SLC37A3, SLC38A3, SLC39A14, SLC39A5, SLC41A1, SLC44A4, SLC46A1, SLC4A4, SLC4A5, SLC5A10, SLC5A8, SLC67A1, SLC6A11, SLC6A19, SLC6A3, SLC6A4, SLC6A6, SLC7A11, SLC7A5, SLC7A7, SLC8A3, SLC8B1, SLC9A3, SLC9B2, SLCO1B3, SLF2, SLFN11, SLITRK2, SLMAP, SLX9, SMAD2, SMAD5, SMAD6, SMAD7, SMARCA2, SMARCA5, SMARCB1, SMARCC1, SMARCD3, SMARCE1, SMC1B, SMC2, SMCR8, SMG1, SMO, SMPD1, SNAI1, SNAP47, SNAP91, SNCA, SNCG, SND1, SNRNP35, SNRPB, SNRPD1, SNRPD2, SNRPD3, SNRPF, SNW1, SNX14, SNX18, SNX27, SNX7, SNX8, SOCS1, SOCS2, SOCS3, SOD2, SORBS1, SOST, SOX1, SOX11, SOX2, SOX4, SOX9, SPACDR, SPAG16, SPAST, SPC24, SPDYA, SPDYE15, SPEF1, SPHK2, SPI1, SPINT3, SPRR1A, SPTAN1, SPTBN1, SPTBN4, SQSTM1, SRARP, SRC, SREBF2, SRF, SRGAP2C, SRGN, SRP54, SRPX2, SRSF6, SRSF7, ST3GAL1, ST3GAL4, STAB1, STAC2, STAM, STAP1, STARD4, STAT2, STAT3, STAT5A, STAT5B, STAT6, STAU1, STC1, STIL, STK11, STK3, STK39, STK4, STMN1, STOM, STON1, STRN4, STT3B, STX11, STX17, STXBP2, STXBP3, STXBP5L, SUCNR1, SUGP1, SULT1A4, SUMO2, SUPT6H, SURF4, SUSD2, SUV39H1, SYK, SYNCRIP, SYNE2, SYNE3, SYT1, SYT7, SZT2, TAAR2, TAB3, TACR1, TACR3, TAF10, TAF6, TAF7, TAFAZZIN, TAMALIN, TANC2, TAOK3, TAP2, TARDBP, TARS3, TAS2R10, TASL, TBC1D20, TBC1D25, TBC1D2B, TBC1D3, TBC1D8, TBK1, TBR1, TBX2, TBX20, TBX5, TBX6, TBXA2R, TCEA2, TCF15, TCF4, TCF7, TCF7L1, TCTN1, TENM4, TEPSIN, TESC, TESK1, TEX19, TFAM, TFAP2A, TFAP2B, TFRC, TGFB1, TGFB2, TGFB3, TGFBR1, TGFBR2, TGFBR3, TGOLN2, THBD, THBS1, THG1L, THOC2, THRAP3, TICAM1, TICAM2, TIMELESS, TIMM44, TIMM8B, TIMP3, TIPRL, TKFC, TLE5, TLR2, TLR6, TM7SF3, TMC1, TMED2, TMEM126B, TMEM140, TMEM165, TMEM178A, TMEM250, TMEM67, TMIE, TMIGD2, TMOD2, TMPRSS12, TMSB15A, TMSB4X, TMT1B, TMTC4, TNF, TNFAIP6, TNFRSF11A, TNFRSF14, TNFRSF1A, TNFRSF21, TNFRSF8, TNFSF13B, TNFSF18, TNKS, TNKS2, TNNT2, TNPO1, TOMM22, TOMM7, TOP2A, TP53, TP53BP1, TP53RK, TP63, TP73, TPCN2, TPPP, TRA2A, TRAF2, TRAF3, TRAF7, TRAK1, TRAPPC8, TREM2, TREX1, TRIM16, TRIM24, TRIM39, TRIM44, TRMT13, TRPC1, TRPC3, TRPC5, TRPM2, TRPM4, TRPV1, TRPV4, TRPV6, TSC1, TSC2, TSC22D3, TSEN15, TSEN2, TSEN54, TSG101, TSHB, TSKU, TSPEAR, TSPO, TSPY1, TSSK2, TSSK4, TTBK1, TTC21B, TTC36, TTC5, TTC8, TTK, TTLL3, TTLL9, TTN, TUBA1A, TUBA1B, TUBA1C, TUBA3C, TUBA3E, TUBA8, TUBB4B, TUBB8, TUBB8B, TUBG2, TUBGCP4, TULP1, TWF1, TWIST1, TWNK, TXLNA, TXNDC15, TYMS, UBA52, UBA7, UBB, UBC, UBE2C, UBE2N, UBE2Q1, UBE2W, UBQLN1, UBR5, UBXN10, UBXN8, UFL1, UGP2, UGT1A3, UGT1A8, UGT2A3, UGT2B17, UGT2B7, UMPS, UNC13C, UNC13D, UNC5B, UPP1, UQCC1, UQCC5, UQCRHL, USH2A, USP16, USP17L8, USP18, USP20, USP22, USP27X, USP30, USP33, USP36, USP47, USP7, UVSSA, VAMP2, VAMP3, VAMP4, VAMP7, VAV1, VAV3, VCP, VCPKMT, VIL1, VIPR1, VLDLR, VPS18, VPS35L, VPS37D, VPS72, VSTM2A, VSTM4, WAC, WAPL, WASF2, WASHC2C, WBP4, WDPCP, WDR1, WDR3, WDR45B, WDR76, WDTC1, WFDC12, WFDC2, WFDC9, WIPI1, WNK1, WNK4, WNT1, WNT11, WNT2B, WNT4, WNT5A, WNT9B, WRN, WWP2, WWTR1, XBP1, XCL1, XDH, XIAP, XPA, XPO1, XPO4, XRCC1, XRCC6, XXYLT1, YBX1, YDJC, YES1, YWHAB, YWHAH, YY1AP1, ZBTB1, ZBTB7A, ZC3H12A, ZC3H12D, ZC3H8, ZDHHC15, ZDHHC9, ZFAND1, ZFP36L2, ZFYVE26, ZNF224, ZNF268, ZNF275, ZNF385B, ZNF675, ZNF827, ZPBP, ZPBP2, ZSWIM8, ZW10, ZZZ3
